Gene lists read by software from the paper's tables and supplementary files (Rummagene). Names were converted to human gene symbols, whatever the organism studied; row order is not kept.

Genes (5): C2, C3, C4A, C5, C6
Column: 13040_2022_Article_303.nxml--Cluster_ID
Caption: profiles associated with clusters and CRGs. The resulting PCC values are presented in Table **4**  PCCs between the profiles of each cluster (from C1 to C6) and those associated with CRGs (second-fourth columns) considering the test subset. For each cell, the first and second value refer to the PCC for diagnosis and drug profiles, respectivelyC1C2C3C4C5C6

Paper: PMC9446539
